Paper: PMC12811383 (part 3 of 3)
Source: Rummagene, which extracts columns of genes from supplementary tables. Genes are given as human symbols even where the study used another organism, and not in the table's order.

Column: 44318_2025_657_MOESM5_ESM.xlsx-DGE_diff_ID-gene_name
Genes (1904): AACS AASDH AATF ABAT ABCA10 ABCA9 ABCC2 ABCF1 ABCF3 ABHD16B ABHD5 ABRACL ACADS ACAP3 ACBD4 ACIN1 ACKR4 ACOT2 ACP2 ACSBG2 ACSF2 ACSM3 ACSS1 ACTL8 ACTR2 ACVRL1 ACYP1 ADAM11 ADAM22 ADAM8 ADAM9 ADAMTS13 ADAMTS4 ADAMTS6 ADAMTS7 ADCK5 ADCY6 ADD3 ADGRL2 ADHFE1 ADM2 ADPRHL1 ADRA2C AEN AFAP1L1 AFF1 AGA AGAP9 AGO2 AGPAT4 AHCTF1 AIG1 AJM1 AK4 AK7 AKAP19 AKAP7 AKR1C1 AKT3 ALDH16A1 ALDH1A1 ALDH1L2 ALDH3A2 ALDOB ALG10 ALG10B ALOX12 ALPK1 ALYREF AMDHD1 AMIGO1 AMOT ANAPC1 ANGEL2 ANGPTL4 ANGPTL6 ANK1 ANK2 ANKIB1 ANKRD12 ANKRD13B ANKRD13D ANKRD16 ANKRD34A ANKRD34B ANKRD45 ANKS1B ANKS3 ANP32A ANTXR1 ANTXR2 ANXA2R ANXA5 AP1M1 AP3M1 AP5M1 AP5S1 AP5Z1 APC APEX1 APH1B APLN APMAP APOBEC3C APOBEC3F APOL1 APOL3 APOL6 APOLD1 APOM AQP11 AQP7 ARAP1 ARF3 ARFGEF2 ARHGAP1 ARHGAP10 ARHGAP23 ARHGAP4 ARHGEF10L ARHGEF11 ARL10 ARL13B ARL15 ARL6 ARL6IP6 ARL8B ARPC4 ARPIN ARRDC3 ARRDC4 ARSA ARSD ASAH1 ASCC2 ASCC3 ASF1A ASPH ATF5 ATF7IP2 ATG2A ATG4A ATP10D ATP11A ATP11C ATP13A2 ATP13A3 ATP1A1 ATP6V1D ATP6V1E2 ATP6V1H ATP8A1 ATP8A2 ATXN1 AXIN2 AXL B2M B3GALT4 B4GALT3 B9D1 BAG1 BBX BCAN BCAT1 BCL3 BCL7A BCO1 BEND6 BID BIRC3 BIRC5 BLNK BLTP1 BMAL1 BMF BMP6 BMPR2 BNIP3L BNIPL BOP1 BORCS5 BORCS6 BORCS7 BRD3 BRPF3 BRSK1 BRWD3 BSN BTG1 BTN2A2 BTN3A2 BTN3A3 BTNL9 C10orf95 C11orf71 C11orf87 C14orf93 C1QL4 C1R C1S C1orf159 C1orf53 C2CD2 C2orf15 C5 C5AR1 C5orf34 C9orf78 CA14 CABLES1 CABLES2 CABP1 CACNA2D1 CACNA2D2 CACNB4 CACNG8 CAD CALHM5 CAMK1D CAPN15 CAPS2 CARD10 CARD6 CARD8 CARF CARMIL3 CARNMT1 CARS1 CARS2 CASP1 CASP4 CASP8AP2 CAST CATIP CAV1 CBFA2T3 CBR4 CBY1 CC2D1B CCAR2 CCDC12 CCDC144A CCDC170 CCDC171 CCDC191 CCDC24 CCDC51 CCDC8 CCDC80 CCDC88A CCDC88C CCL5 CCN2 CCND3 CCNE1 CCNG2 CCNJL CCPG1 CCR10 CCRL2 CD101 CD160 CD27 CDC42BPA CDC42EP3 CDC7 CDCA7 CDIPT CDK20 CDK5R1 CDKL5 CDKN1A CDKN1C CELSR1 CENPH CENPI CEP295 CEP350 CEP44 CEP57L1 CFAP119 CFAP126 CFAP263 CFAP418 CFAP53 CFAP70 CFH CGREF1 CHAC1 CHADL CHD1 CHD6 CHD7 CHFR CHRNB2 CHRNG CHST3 CIRBP CKB CLCF1 CLDN22 CLEC11A CLEC2D CLIC3 CLIC4 CLPB CLVS1 CMPK2 CMTR1 CNBD2 CNN1 CNOT1 CNOT11 CNST CNTFR CNTLN CNTNAP1 CNTRL COA1 COA5 COG3 COL11A2 COL12A1 COL14A1 COL16A1 COL18A1 COL26A1 COL4A5 COL9A3 COLEC11 COLGALT1 COLQ COMMD1 COMP COMTD1 COPA COQ8A CORO2A CP CPAP CPOX CPPED1 CPSF1 CPT1C CRCP CREB3L1 CREBL2 CREBRF CREG1 CRY2 CRYAB CRYL1 CSAG3 CSK CSNK2A2 CTBS CTF1 CTNND1 CTRL CTSA CTSF CTSH CTSO CTU2 CTXN2 CUBN CUTC CXCL10 CYB5D2 CYB5R1 CYB5R5 CYBRD1 CYP1A1 CYP1B1 CYP26B1 CYP2D6 CYP4F11 CYSLTR2 D2HGDH DAB2IP DARS1 DBI DCAF10 DCAF7 DCBLD2 DCP1A DCP2 DCST2 DCUN1D2 DCUN1D4 DDB2 DDIT4 DDR2 DDT DDX11 DDX23 DDX39A DDX39B DDX49 DDX59 DDX60 DDX60L DECR2 DEK DENND11 DENND1C DENND3 DENND4C DEPDC5 DEPTOR DERA DERL1 DERL3 DGAT1 DGKZ DHDDS DHFR DHRS2 DHX34 DHX37 DHX58 DIAPH2 DIAPH3 DIP2B DIRAS1 DISC1 DISP2 DIXDC1 DLG4 DLGAP1 DLL1 DLX4 DMD DMPK DNAAF10 DNAH1 DNAI4 DNAJB7 DNAJB9 DNAJC18 DNAJC22 DNASE1 DND1 DNHD1 DNM1 DNMT1 DOCK11 DOCK6 DOCK9 DOP1A DPH1 DPH6 DPY19L2 DPY19L4 DRAM1 DRAM2 DRC10 DRC7 DRC8 DRD1 DROSHA DRP2 DSCC1 DTWD2 DTX3L DTX4 DUS1L DUS3L DUS4L-BCAP29 DUSP19 DUSP2 DUSP3 DUSP5 DUSP6 DUSP7 DYNLT2 DYNLT3 DYRK1A DYRK1B DYSF DZIP3 EAF2 EBNA1BP2 ECPAS EDIL3 EEF2K EFHD2 EFNA3 EFNB3 EFR3A EGLN1 EGR1 EGR3 EHBP1L1 EID1 EID2 EID2B EIF2AK2 EIF2AK3 EIF2B1 EIF2B2 EIF4E3 EIF4G1 ELAC2 ELMOD2 ELOVL2 ELOVL4 ELP4 EMB EMC10 EMP1 EMP3 ENDOV ENPP6 EPAS1 EPHA5 EPHA7 EPM2A ERAP1 ERAP2 ERBB3 ERFE ERG28 ERI2 ERLIN1 ERMP1 ERN1 ESCO1 ESPNL ETV3 ETV5 EVPL EXD2 EXOC3L1 EXOC4 EXOC5 EXPH5 EXTL1 EYA3 EYA4 F11R F8A3 FAABTP FADS1 FADS2 FAH FAHD2A FAM131C FAM161A FAM167A FAM168A FAM186B FAM229A FAM241B FAM47E FAM91A1 FANCA FAR2 FASTKD5 FAT4 FAXC FBLN1 FBP2 FBXL16 FBXL18 FBXL4 FBXO10 FBXO16 FBXO2 FBXO27 FBXO36 FCGRT FDXACB1 FER FERMT1 FEZ1 FGD6 FGF12 FGF2 FGF21 FGF5 FGFBP3 FGFR3 FGGY FIBIN FITM2 FJX1 FKBP11 FKTN FLG FLNB FLYWCH2 FMNL2 FNDC3A FNTA FOCAD FOLH1 FOLR1 FOS FOSB FOXO6 FPGT FRA10AC1 FRY FSCN1 FSD1L FSD2 FUBP1 FXN FXYD6 FZD2 G3BP2 GAB1 GABBR2 GABPB1 GALNT6 GAN GAPDH GAPDHS GARIN1A GARIN5A GATD1 GBF1 GBP1 GBP3 GBP4 GCA GCN1 GCSH GDF15 GEMIN5 GFAP GFOD2 GFPT1 GFPT2 GFUS GGPS1 GGT7 GIGYF1 GIGYF2 GIMAP2 GINS2 GIPC1 GK GLCCI1 GLDC GLI1 GLI2 GLIPR1 GLT8D2 GMFB GMPPA GNB4 GNB5 GNG7 GNL2 GNL3 GNL3L GNPDA1 GNPTAB GNS GOLGA3 GOLGA4 GOLGA6L9 GOLGB1 GOLPH3L GON7 GOPC GOSR2 GPATCH11 GPC5 GPR155 GPR158 GPR160 GPR3 GPR39 GPR61 GPR84 GPRASP1 GREB1 GRWD1 GSAP GSDMB GSG1 GSPT2 GSTA4 GSTM4 GSTT2B GTF2IRD2 GTF2IRD2B GTPBP2 GZF1 H2AC14 H2AC25 H2AJ H3C10 H6PD HACD1 HBEGF HBP1 HDAC6 HDGFL2 HDIP1 HEATR5B HECTD3 HELQ HELZ2 HERC1 HERC2 HERC5 HERC6 HES7 HEXIM2 HGF HGH1 HHAT HIBADH HIBCH HIC1 HIC2 HIVEP1 HK1 HK2 HLA-B HLA-C HLA-DPA1 HLA-E HMCN1 HMGN3 HMGN4 HMGN5 HMOX1 HNF4G HOGA1 HOXB6 HOXC4 HOXD4 HPCA HPS3 HS6ST2 HSD17B14 HSD17B8 HSD3B7 HSDL1 HSDL2 HSFX4 HSH2D HSPB1 HYCC1 HYOU1 ICA1 ID2 ID3 IDH2 IFFO2 IFI16 IFI27 IFI35 IFI44 IFI44L IFI6 IFIH1 IFIT1 IFIT2 IFIT3 IFIT5 IFITM3 IFRD2 IFT46 IFT70A IFT81 IGF1R IGF2BP2 IGF2BP3 IGFBP6 IGFBP7 IGSF3 IGSF9B IKBKE IL11 IL17D IL1RAP IL22RA1 IL4I1 IL4R ILF2 IMP4 INMT INO80 INPP1 INPP4B INSYN2A INTS1 INTS11 INTS4 IPO13 IQANK1 IQCN IQGAP2 IRAK2 ISG15 ISG20 ITGA3 ITGA5 ITGA9 ITPR2 JAG2 JAK3 JAM2 JARID2 JCAD JDP2 JHY JMJD1C JMJD6 JMY JPH3 JPT2 KANSL1L KATNAL1 KBTBD8 KCNAB2 KCNG3 KCNH3 KCNIP2 KCNJ4 KCNK2 KCNK6 KCNN1 KCTD17 KCTD18 KDM4B KDM4D KHDC4 KIAA1143 KIAA1958 KICS2 KIF16B KIF17 KIF1A KIF21B KIF26A KIF27 KIF7 KIF9 KIFC3 KLC2 KLHDC7B KLHL12 KLHL18 KLHL23 KLHL3 KLHL5 KLK10 KPNA4 KRCC1 KREMEN2 KRI1 KYAT3 L3MBTL2 LACTB2 LAMB1 LAMP3 LAMTOR3 LANCL1 LARGE2 LBX1 LCA5L LCAT LCOR LDB3 LDHD LDOC1 LEPROT LETM1 LGALS3 LGALS3BP LGALS9 LGR4 LHFPL4 LHPP LHX2 LIFR LIG1 LIME1 LIMS1 LIN28B LIPT1 LMBRD2 LMLN LMO2 LMO7 LMOD1 LMTK1 LONP1 LONRF2 LPAR1 LPAR2 LRBA LRRC10B LRRC20 LRRC45 LRRC4B LRRC56 LRRC7 LRRCC1 LRWD1 LSMEM2 LTB4R LTB4R2 LY6E LY6K LYPLA2 LZTS3 M6PR MACIR MADD MAFG MAGED1 MAGEH1 MAML2 MANEAL MAP1B MAP2 MAP3K1 MAP3K15 MAP3K6 MAP4K2 MAP7 MAPRE2 MAPT MARCHF1 MARVELD3 MAT2A MATK MB MBNL2 MCCC1 MCOLN1 MCOLN2 MDK MDM2 MDN1 MEAK7 MED12 MED12L MED8 MEGF8 MEMO1 MEOX1 MET METAP1D METRNL METTL24 METTL25 MFSD2A MGAT3 MGAT4A MICA MICOS10 MICU3 MID1 MIMS2 MINDY1 MIP MISO1 MLKL MLLT3 MLLT6 MMAB MMP10 MMP15 MMS19 MNS1 MOB1A MOB3C MPP1 MPP2 MPP3 MPP7 MPZL2 MR1 MRAP MRC2 MREG MRM1 MROH1 MRPL30 MRPL40 MRPS21 MSI2 MSMO1 MSRB2 MSTO1 MT-ATP6 MT-CO2 MT-CO3 MT-CYB MT-ND3 MT-ND4 MT-ND4L MT-ND5 MT-ND6 MTAP MTBP MTFR2 MTHFD2L MTHFSD MTMR11 MTR MTRR MTX2 MUC1 MUSK MUTYH MVB12A MX2 MXD4 MXI1 MYBBP1A MYC MYEF2 MYLK MYO5A MYO7B MYO9B MYOF MYOM1 MYOM3 NAA40 NAA80 NBAS NBEA NBEAL1 NBPF12 NCAPG2 NCAPH2 NCBP2AS2 NCOA7 NCR3LG1 NDUFS7 NECAP1 NEK3 NEK8 NELFCD NEMP2 NEU1 NEURL1B NEURL4 NF2 NFATC2IP NFE2 NFKBIB NFKBID NFXL1 NHSL1 NHSL2 NIBAN1 NIN NIPAL2 NIPSNAP3A NIPSNAP3B NKAIN3 NKTR NLE1 NLRC4 NMI NOB1 NOC3L NOL6 NOL8 NOL9 NOP9 NOTCH2NLA NOTCH2NLC NOTCH3 NOVA2 NPB NPHP1 NPIPB15 NPL NPR3 NPRL2 NPTXR NR1D2 NR4A1 NRBP2 NREP NRG2 NRM NRSN2 NT5C3A NT5DC1 NT5DC3 NTN3 NTNG2 NUAK2 NUB1 NUCKS1 NUDT12 NUDT13 NUDT6 NUP188 NUP85 NXNL2 NXPE3 NYAP1 OAS1 OAS2 OAS3 OASL ODAD1 OLFML1 OLFML2A OR10AD1 OR1F1 ORAI3 OSBPL2 OSGEPL1 OSMR OSTN OTOF OTUD5 OTUD7A P2RX6 P2RY11 P3H1 P4HA2 P4HA3 P4HB PAAF1 PABIR2 PABPN1 PAGR1 PAK1IP1 PALD1 PALM PALM3 PAN3 PAPOLG PARD6G PARL PARP10 PARP9 PATJ PATL2 PAX5 PCDH10 PCDHA11 PCDHAC1 PCDHGA12 PCDHGA4 PCDHGA5 PCDHGB1 PCDHGB6 PCDHGB7 PCDHGC4 PCIF1 PCLAF PCMTD1 PCNX4 PCSK1N PCYT2 PDCD11 PDCD4 PDE5A PDK1 PDPK1 PDSS1 PDZD2 PEA15 PECR PEDS1 PELI1 PER2 PERM1 PEX39 PFKFB2 PFKFB4 PGAM5 PGBD2 PGF PGM3 PHF11 PHKG1 PHLDA1 PI4K2B PI4KA PIGBOS1 PIGV PIGX PIMREG PINK1 PINX1 PIP5KL1 PITPNM1 PITPNM2 PKDREJ PKN2 PKN3 PKP4 PLA2G12A PLA2G15 PLA2G3 PLAAT4 PLAT PLCD4 PLCH1 PLD1 PLEKHB2 PLIN5 PLK3 PLPP5 PLPPR3 PLSCR1 PLTP PLXNB1 PLXNB3 PLXNC1 PML PMM2 PMPCA PNMA1 PNMA2 PNPLA3 PNRC1 PODXL2 POFUT2 POLE POLG POLR1A POLR1E POLR2C POLR2J3 POLR3E POLR3G POLR3GL POLR3H POLRMT POMT1 POMT2 PON2 POP5 PPFIA3 PPFIA4 PPIB PPIF PPM1E PPM1K PPME1 PPP1R3C PPP3CA PPWD1 PRADC1 PRDM15 PRDM5 PRDX2 PREPL PRIMPOL PRKCG PRKD1 PRMT7 PROCR PRPF38A PRPH PRR14L PRR3 PRRG2 PRSS12 PRX PSAT1 PSIP1 PSKH1 PSMB9 PSMG4 PSPH PTBP3 PTCD2 PTGR1 PTGR2 PTP4A3 PTPRE PTPRH PTPRK PTPRS PUS1 PUSL1 PWP2 PXDC1 QPRT QRFP QRICH2 R3HDM2 RAB20 RAB3B RAB3IL1 RAB5C RAB7B RAB8A RABGEF1 RABL6 RAD51B RAG1 RALGAPA2 RANBP6 RAP2A RASGRP3 RASL10B RASSF1 RBAK RBBP6 RBCK1 RBFA RBFOX2 RBL2 RBM12B RBM4 RBM41 RBM43 RBM47 RBPMS RBPMS2 RC3H1 RCAN3 RCBTB2 RCC2 RCE1 RDH11 RDH13 RENBP RESF1 RETSAT RFX5 RGL2 RGS16 RHOBTB3 RHOT1 RHOT2 RIF1 RIGI RIMS2 RIMS3 RINL RIOK1 RIPPLY2 RLF RMC1 RMI1 RND2 RNF115 RNF150 RNF170 RNF213 RNF4 RPE RPS6KA6 RPTOR RRBP1 RRP12 RRP9 RSAD2 RSPH3 RSPH4A RTN1 RTN3 RTN4RL1 RTN4RL2 RTP4 RUFY4 RUMY3 RUMY4 RWDD2B S100A10 S100A16 S100A4 S100A5 SAFB SAFB2 SALL2 SAMD12 SAMD9 SAMD9L SBDS SBF1 SBNO1 SBNO2 SCART1 SCFD2 SCN2A SCN4B SCN9A SCOC SCRIB SCRN1 SCTR SCYL1 SDAD1 SDC1 SDCCAG8 SDHAF4 SDHC SEC13 SEC23A SEC23B SEC24D SEC31B SECISBP2 SELENBP1 SELENOI SEMA3B SEMA6B SEMA7A SEPSECS SEPTIN10 SEPTIN11 SEPTIN6 SERINC2 SERPINB9 SETD7 SETDB2 SETMAR SF3B5 SGCA SGCB SGCE SH2D5 SH3BP5 SH3GLB1 SH3PXD2A SH3PXD2B SH3RF3 SHANK1 SHFL SHLD1 SHPK SIAH2 SIDT1 SIK2 SIRT5 SKI SKIDA1 SLC11A1 SLC12A4 SLC12A5 SLC15A3 SLC16A1 SLC16A14 SLC16A2 SLC16A3 SLC16A5 SLC16A9 SLC18B1 SLC1A1 SLC22A17 SLC24A1 SLC24A5 SLC25A19 SLC25A30 SLC25A45 SLC29A2 SLC29A4 SLC2A1 SLC2A12 SLC30A6 SLC30A9 SLC33A1 SLC35B4 SLC35F2 SLC35F5 SLC35F6 SLC37A4 SLC38A4 SLC38A6 SLC3A1 SLC40A1 SLC41A1 SLC47A1 SLC4A3 SLC50A1 SLC67A1 SLC6A16 SLC6A6 SLC6A9 SLC7A11 SLC9A3 SLFN5 SLFNL1 SLIT2 SLITRK5 SLX4IP SMAD6 SMARCA4 SMARCE1 SMCO4 SMIM10L2A SMIM14 SMIM19 SMU1 SMURF1 SNAPC1 SNAPC3 SNCG SNTA1 SNTG1 SNX12 SNX30 SNX4 SNX5 SNX8 SOD2 SORT1 SOWAHA SOX8 SP100 SP110 SP6 SPAG17 SPAG4 SPAG5 SPATA1 SPATA2 SPATA2L SPATS2L SPDYE16 SPDYE17 SPEG SPIN2B SPNS1 SPNS2 SPOCK2 SPOP SPRED2 SPRY2 SPRY3 SPRY4 SPTAN1 SPTB SPTBN5 SPTSSA SRA1 SRBD1 SREK1 SREK1IP1 SRM SRRM3 SRRT ST6GALNAC4 STAP2 STARD4 STAT1 STAT2 STAT6 STC2 STK11IP STK3 STK32C STK38L STK39 STMN3 STON1 STS STX17 STX4 STX7 STXBP5L STYK1 SUGCT SULT1A1 SULT2B1 SUPT3H SUPT5H SUPT6H SYCE2 SYNJ2 SYP SYT11 SYTL2 TAF7 TAF9B TAGLN TAMALIN TANC2 TAP1 TAP2 TASOR TBC1D2 TBC1D5 TBC1D8 TBCE TBCK TBL3 TCEAL1 TCP11L2 TCTA TCTN2 TDRD7 TELO2 TEP1 TESMIN TEX10 TEX22 TEX9 TFEC TFRC TGFBR1 TGFBR2 TGM2 THAP12 THBS1 THBS3 THG1L THNSL1 THNSL2 THOC5 THSD7A THTPA TIA1 TIAM2 TIGD1 TIGD7 TIMM8A TIMP2 TLCD2 TLCD3B TLE2 TLN1 TLR3 TM7SF2 TMA16 TMC4 TMC7 TMEM106B TMEM107 TMEM120A TMEM150C TMEM167A TMEM168 TMEM170A TMEM170B TMEM179B TMEM187 TMEM220 TMEM37 TMEM54 TMEM64 TMEM65 TMEM67 TMEM92 TMEM98 TMOD2 TMOD3 TMT1A TMUB2 TMX3 TNFRSF14 TNFRSF19 TNFSF10 TNNC1 TNNT1 TNRC6B TOB1 TOLLIP TOMM20 TOMM5 TONSL TP53 TP53INP1 TPRG1L TRABD2A TRAM1L1 TRAM2 TRANK1 TRAP1 TRAPPC13 TRAPPC14 TRAPPC2L TRDMT1 TRIB1 TRIM14 TRIM17 TRIM21 TRIM22 TRIM46 TRIM52 TRIM66 TRIM69 TRIP11 TRIP12 TRMT13 TRMT1L TRMT44 TRMT61A TRPC1 TRPM4 TRPV1 TRRAP TRUB1 TSEN54 TSGA10 TSLIG3B TSPAN1 TSPAN5 TSPEAR TTC21A TTC32 TTC39A TTC39B TTC8 TTC9 TTLL1 TTLL3 TTLL7 TTN TTPA TTYH2 TUB TUBA1A TUBB4A TXNDC5 TYRP1 TYW2 UAP1L1 UBA5 UBALD2 UBE2H UBE2L6 UBE2Q1 UBE2R2 UBE2W UBLCP1 UBOX5 UBR1 UBR2 UCP3 UFL1 UGCG UHMK1 ULBP2 UNC5B UNC80 UPK1A UQCR11 URB1 USH1G USP13 USP20 USP28 USP32 USP36 UST UTP20 UTP25 UTRN UXS1 VAMP1 VANGL2 VARS1 VASH1 VCAN VDR VEGFA VEGFC VEZT VIPR2 VLDLR VPS18 VPS9D1 VWA7 VWDE WARS1 WASHC2A WASHC2C WASHC4 WDFY3 WDR19 WDR27 WDR3 WDR43 WDR46 WDR55 WDR62 WDR7 WDR81 WDR86 WDR90 WIPF1 WIPF2 WNT11 WWC1 XAF1 XK XRRA1 YAP1 YBX3 YIPF2 YIPF4 YOD1 YPEL2 YPEL4 ZBED11 ZBED3 ZBED8 ZBTB20 ZBTB32 ZBTB34 ZBTB37 ZBTB38 ZBTB39 ZBTB6 ZBTB7A ZC3H10 ZC3H6 ZCCHC2 ZCCHC24 ZDHHC11 ZDHHC12 ZDHHC7 ZFP41 ZFTA ZKSCAN1 ZMAT1 ZMAT3 ZNF107 ZNF117 ZNF121 ZNF124 ZNF169 ZNF233 ZNF234 ZNF25 ZNF260 ZNF267 ZNF28 ZNF292 ZNF316 ZNF317 ZNF331 ZNF333 ZNF335 ZNF33A ZNF354A ZNF358 ZNF367 ZNF385A ZNF408 ZNF429 ZNF430 ZNF431 ZNF432 ZNF441 ZNF445 ZNF468 ZNF473 ZNF480 ZNF483 ZNF506 ZNF540 ZNF552 ZNF557 ZNF568 ZNF569 ZNF587B ZNF606 ZNF646 ZNF654 ZNF664 ZNF671 ZNF680 ZNF695 ZNF696 ZNF711 ZNF721 ZNF740 ZNF747 ZNF75D ZNF761 ZNF765 ZNF772 ZNF775 ZNF778 ZNF782 ZNF783 ZNF784 ZNF785 ZNF789 ZNF805 ZNF814 ZNF816 ZNF827 ZNF841 ZNF845 ZNF850 ZNF92 ZNHIT1 ZNHIT2 ZPLD1 ZPR1 ZSCAN2 ZSCAN23 ZSCAN26 ZSCAN30 ZUP1 ZWILCH ZZEF1
